Source: Rummagene, which extracts columns of genes from supplementary tables. Genes are given as human symbols even where the study used another organism, and not in the table's order.

Genes (104): SMAD4, WNT16, BMPR1A, TRIM28, TJP1, COL1A2, HMMR, TWIST1, MRAS, WNT2B, AKT1, PIK3C2B, NRAS, FZD10, SMURF2, ITGB1, ITGA5, SMAD2, TGFBR1, ACVR1B, RHOQ, SRC, ACTA2, SMAD7, FZD5, ITGB2, CTNNB1, BMP2, WNT5A, PARD6B, FZD1, TGFBR2, WNT8B, FGF2, WNT5B, BMP7, WNT2, FZD2, FZD9, PIK3CB, RHOA, WNT6, ITGB6, SNAI2, WNT3, ETS1, ACVRL1, ACVR1, SNAI1, WNT9B, SMURF1, SMAD1, WNT9A, WNT7A, BMPR2, WNT7B, CDH1, FOXH1, PIK3CA, TWIST2, ETS2, FZD6, CD44, FGFR2, AKT2, SMAD3, SMAD5, VIM, FZD4, ARHGAP26, SNAI3, COL1A1, BCL9, BMPR1B, PIK3C2A, SMAD6, ITGAV, FZD7, FRZB, KRAS, PTK2B, FZD3, HRAS, PTK2, WNT1, BCL9L, AKT3, RAC2, PIK3CG, ILK, WNT11, SPP1, WNT8A, WNT10B, WNT10A, FZD8, FN1, PARD6A, TGFB1, RHOD, NFYB, SMAD9, PARD6G, WNT4
Column: pone.0003220.s011.xls-EMT-Unnamed_2
Caption: integrin-matrix and a module comprised of EMT-related transcription factors (module gene lists provided in **Table S9**)  (0.05 MB XLS)  Click here for additional data file

Genes (34): RHOD, CD44, PIK3C2A, ITGA5, PIK3C2B, PTK2B, COL1A1, TJP1, ITGB6, ITGAV, ILK, PTK2, PIK3CB, CDH1, AKT3, ITGB2, MRAS, PIK3CG, RAC2, ARHGAP26, VIM, RHOA, SRC, RHOQ, AKT2, COL1A2, KRAS, NRAS, FN1, PIK3CA, HRAS, AKT1, ITGB1, HMMR
Column: pone.0003220.s011.xls-EMT_matrix-Unnamed_2
Caption: integrin-matrix and a module comprised of EMT-related transcription factors (module gene lists provided in **Table S9**)  (0.05 MB XLS)  Click here for additional data file

Genes (20): ETS2, SMAD3, SNAI3, NFYB, CTNNB1, SMAD5, SNAI1, ETS1, SNAI2, SMAD9, TWIST1, SMAD7, SMURF2, SMAD6, SMAD4, SMURF1, SMAD2, TWIST2, TRIM28, SMAD1
Column: pone.0003220.s011.xls-EMT_TF-Unnamed_2
Caption: integrin-matrix and a module comprised of EMT-related transcription factors (module gene lists provided in **Table S9**)  (0.05 MB XLS)  Click here for additional data file

Genes (33): ACVR1, TGFB1, SMAD7, SMURF1, TGFBR2, ACVR1B, PIK3C2B, RAC2, ACVRL1, SMAD3, PIK3CB, RHOD, BMPR1B, SMAD9, SMAD1, PIK3CA, FOXH1, BMPR2, PIK3CG, BMP7, AKT2, SMAD2, PIK3C2A, SMAD4, CDH1, AKT1, BMPR1A, SMURF2, BMP2, SMAD6, AKT3, TGFBR1, SMAD5
Column: pone.0003220.s011.xls-EMT_TGF-Unnamed_2
Caption: integrin-matrix and a module comprised of EMT-related transcription factors (module gene lists provided in **Table S9**)  (0.05 MB XLS)  Click here for additional data file

Genes (41): WNT1, WNT7B, WNT9A, NFYB, WNT3, SNAI1, FZD5, WNT5B, FZD2, WNT2, WNT10B, FZD6, WNT16, WNT2B, WNT9B, FZD3, FZD10, ETS2, TWIST1, CTNNB1, WNT8A, WNT5A, SNAI2, FZD4, FRZB, SPP1, WNT8B, WNT10A, FZD9, FZD7, FZD8, WNT4, WNT7A, TWIST2, SNAI3, CDH1, WNT11, WNT6, FZD1, TRIM28, ETS1
Column: pone.0003220.s011.xls-EMT_WNT-Unnamed_2
Caption: integrin-matrix and a module comprised of EMT-related transcription factors (module gene lists provided in **Table S9**)  (0.05 MB XLS)  Click here for additional data file

Genes (1257): TSLIG1, GSTM5, RPS6KA5, TCIM, TNS2, GPER1, DUSP12, SIVA1, SUMO1, HNMT, GMFB, ARPP19, ZNF7, CIAO2A, ZNF22, NGLY1, CDKN3, PLEKHA3, SEC61B, TAX1BP3, IGFLR1, SNU13, MMUT, APBB2, PNRC2, RPL13, LTBP1, NUDCD2, MLLT11, SSNA1, SAMD4A, CDADC1, H3-3B, TRIR, GTF2A2, EIF4E2, RPN1, RCHY1, PTGER2, CHCHD4, HMGN3, TRAPPC2L, FIRRM, PARP8, CENPE, SLC25A36, OCIAD2, EDF1, RPL36AL, PSMG1, SH3YL1, TMEM126A, SQOR, MBD4, CYB5R4, GPATCH4, CHEK1, DYNLT3, SNRPD1, BAG1, SLC31A1, RPF2, PDGFC, NET1, RNF138, B3GAT3, UQCRB, ZNF222, SNRPN, AQP1, UCHL5, RGS5, ATP5MF, DBF4, UBE2C, F8, KLHL28, NEK4, RNASEH2B, IFT25, TMEM17, RAD17, DHX35, SDHD, ZNF24, LZTR1, CYSTM1, RPS14, ZCCHC17, CADM1, WDFY2, MDFIC, RPL31, RAB13, GLIPR1, MANBAL, PPP2R3C, YEATS4, ZNF211, BTG1, MTCP1, RPL12, MAGOH, SNRNP40, PDZD11, PROCR, S100PBP, ADCK2, RAB9A, BRIX1, DUS4L, SYNE3, MAMLD1, LRFN5, PIGA, SS18L2, ACP3, SLC6A15, FAM13B, LONRF1, CCBE1, DBI, ASF1A, RAB23, PPARG, ALG3, HECA, PRDM4, NEK2, PBK, DUSP14, RPGR, ANP32B, MICOS10, PCNP, S100A16, APMAP, TAOK1, SUB1, LSM7, RPL38, NDUFA5, MSRA, HAUS2, ARL1, WWP1, BOLA3, LRRC57, KTI12, COPRS, ZNF20, MEAF6, TXNDC17, MAP3K7CL, ITGAE, FAM111A, PHKA1, NUF2, SLC25A14, AUNIP, GOLGA7, GAR1, GNG5, CDK7, MBOAT7, ADIPOR2, POLR2G, TCEA2, CCDC167, SOX11, PHF11, PTPN4, KRAS, ARHGEF10L, NAGPA, EXO1, NUP58, NFE2L1, ARHGEF17, COXFA4, C8orf33, CFL2, KAT2B, TMOD1, DEK, CCNH, RGMB, CADPS, ARPC5L, NTAQ1, DCTN5, OXSR1, C21orf91, MLX, TIMM17A, SCN4B, ITCH, STX1A, DSTN, STK39, TIMM13, GGCT, KRT7, MRS2, ZC2HC1A, PCTP, USP3, BOD1, TMEM69, PKIA, GADD45B, MED28, NDC80, ZNF701, TRIM55, MARCHF3, BEX1, SGO2, MRPS21, TOMM7, ATP5MG, BIRC5, UBL5, PLA2G12A, IFT20, FUNDC1, NSUN4, PRKD3, RPS19BP1, ZBTB24, ATG5, UBE2W, KLF4, RPL26L1, ZNF430, UBE2D4, BAG2, SOCS6, S100A3, SNRPD2, PPP1R7, PPP1R11, POLE4, HLA-DMB, QPRT, UHMK1, WDR83OS, COPG1, GTPBP8, WTAP, PIGP, NDUFS2, UBE2F, ERH, ZFAND1, MTFR2, KRT10, PTTG1, LSM5, MRPS17, C1orf50, MGME1, RAVER1, FEZ1, RHOQ, RBX1, MAD2L1BP, H2AZ2, DCAF12, HPRT1, BORCS7, MAPK6, ZWILCH, UBXN2A, TMEFF1, CHN1, PLAAT3, RUSF1, STRN4, NCBP2, HDAC8, ZFP91, DNAH5, ZNF136, RYBP, TESK1, TMEM11, MID1IP1, BAIAP2, CREB1, SENP5, PPTC7, CERT1, TCP1, RAPGEF4, CRIPT, UBE2B, HDGFL3, RPL17, CHCHD1, IP6K2, DPT, RAP2A, ZNF101, NDUFA7, GTF3C6, DNALI1, BNIP1, KMT2E, ATP5IF1, PPM1A, IQCB1, SOCS2, GNB4, TIMM8B, HSPE1, CHCHD2, FAF1, TIMM10B, DCTN6, LAMTOR2, WASHC3, ZC3H8, COX16, TMEM35A, RPL7A, NDUFA2, METTL9, GREM2, ARHGEF6, C5orf24, RPL35, UBE2V2, RPL18, BLOC1S5, GNG2, UBE2V1, CRY1, COMMD4, C12orf57, BTF3L4, MIEN1, RIMKLB, SEC61G, PIGY, NT5DC2, STXBP5, FUNDC2, AZIN1, POLR2J, NUP160, RPL36A, SRF, SPECC1, YIPF4, GABBR2, SNX5, STX8, FAM174A, EYA3, NDUFS6, WWC2, CCN1, ATP5F1E, HSPB2, BLOC1S6, YY1, MTF2, ATP6V1F, SMG8, INPP4B, MTHFSD, BCAS2, ATG12, ZCCHC10, NCF2, FOXM1, EMC4, SUMO3, GDF15, SNAPIN, CCDC28A, CCDC90B, AKTIP, LYRM4, TIMP4, ZFP82, AADAT, CYB5B, HERPUD2, RAI2, SNRPF, CAMLG, DUT, IFT46, ABHD16A, COMMD8, VRK2, GNPNAT1, CBX1, ARL6IP1, FANCI, HYOU1, PIGM, ZBTB43, CENPQ, GPX4, MED7, RPS29, MED10, IER3IP1, HSPB3, POLR3A, POLB, RPS25, DENND1A, FKBP3, NETO2, NUDT15, CHCHD3, NXT1, TPRKB, GUK1, ARHGDIB, DNAJC24, RBM6, DAP, AOX1, SZRD1, BTBD6, TXN, SERF2, ANAPC13, DEPDC1, TSC1, CDKN2D, DPH3, CCSER2, NOPCHAP1, ARHGAP11A, NBL1, RRAGA, ADI1, CNRIP1, RCN3, SLC35A3, GPSM2, INIP, TPST1, LSM2, SPTSSA, ZNF443, IRAG1, EIF4EBP1, FBXO5, TRAK1, RAB38, LYPLA1, MEN1, RUNX1T1, CENPN, C17orf75, ACP1, GNG12, SNX16, STX2, LSM3, GALNT15, BMAL2, LLPH, NDUFA13, NTAN1, PSMA4, RFC4, ALKBH8, PPP1CC, ROMO1, AMD1, GBP1, ALDH1B1, SREK1IP1, ZFAND6, ARHGEF9, XBP1, ITGB1BP1, BTG3, UQCR10, JOSD1, ARSJ, POLH, PGBD1, CKS2, GRB10, KIF15, MEA1, ENPP1, CEP192, MGAT1, AMIGO2, HMGN1, TTLL7, ADAMTS6, ISG20, WASF1, TXNL4B, DENR, SDF2L1, KLHL2, LSM6, KCTD6, S100A13, PDCD10, WDR20, CDC42SE2, TSEN15, IFRD1, NRAS, GEMIN7, KATNBL1, C19orf53, TRA2B, ZNHIT1, COP1, POC1B, MYL6B, FNDC4, ERLIN2, CNEP1R1, MELK, TRIAP1, UBE2G1, GNG10, HIGD1A, ZNF14, CAV2, ATP6V1G1, MORN2, NDUFB1, ASMTL, POLR1D, KLHL26, SHLD2, LPCAT1, TMBIM6, FAM32A, STIL, RUNDC3B, SETMAR, PRRX2, SDCCAG8, ERN1, LRR1, SP3, FRG1, HACE1, COA7, PHC3, SLC35A5, COPG2, MRPS6, PFDN5, TANK, AVL9, HINT3, MXD1, MOCS3, SERP2, CENPK, DDIT4L, ABT1, PHPT1, KCMF1, DCUN1D5, RNF217, OIP5, URM1, PPIL1, GPC6, KATNAL1, KRT18, ZNF562, PI4K2B, VBP1, UBE2E3, PFN2, BBLN, IFI27L1, ENTR1, SLC25A40, ANAPC10, LSM8, TBCA, ACYP2, HSBP1, CHCHD7, NKTR, CCSAP, ASPM, TMCC3, EREG, PLP2, C11orf58, LCE3D, HECTD3, UBE2T, CENPH, BIRC2, TCEAL7, UBE2N, PDE7B, VCF1, UFM1, ZNF462, WDFY3, GAP43, SRI, MYCBP, C9orf85, SCARA3, PSMD9, ARFGAP1, JPT2, SMCO4, VCPKMT, CNOT9, NDUFB6, TRAPPC3, SAAL1, CCNB1IP1, DNAL4, COL13A1, FABP4, CHRAC1, PIN4, MAP1B, NGRN, CSTF3, CPEB4, OAT, NDUFAF2, NIPA2, FSCN1, LSM1, ZCCHC8, SPATA7, UBE2E1, RCN1, ANKRD45, PFDN2, WDR33, NDP, NPLOC4, LYAR, ITGB3BP, MPC1, SKP1, GTF2H5, MYBL2, CAMK2G, TFAM, H2AZ1, MKKS, GRPEL1, MRPL57, GPN3, COMMD2, SNX7, COLGALT1, CCDC25, PNISR, PAQR3, QSER1, ZNF256, TRIM59, SELENOF, UQCR11, PFDN4, AFG3L2, AOPEP, SKA1, NOG, NEK3, COX7A1, GPALPP1, TGDS, KMT5B, BRINP3, ZIK1, ATOX1, EMC9, ARL2BP, RNF123, IMPACT, ATP6V1D, TRIM22, RNF114, HPS6, ZNF544, HYPK, LRRC34, GAL, ZNF26, CEP57, MCM8, CTSK, ELOVL6, DESI2, TMEM65, RPS20, TCEAL1, CMKLR2, VAMP7, SET, GTF2E2, CWC15, APBA2, DYNLRB1, SRSF3, ZSCAN16, GON4L, ABHD5, R3HDM2, ENSA, RNF182, CNTROB, SMIM3, TMEM106C, THUMPD2, FABP3, PINK1, NCLN, WSB2, MRPL33, COMMD7, UQCRC1, MRPL50, GTF2F2, MLF1, FAM199X, CREM, BEX3, INPP5F, MOCS2, NACA, JADE1, SCOC, SCAMP1, ISLR, SMARCC2, CENPA, SH3RF1, MTFP1, ETNK1, RBM7, WASF3, PRXL2A, ATG9A, LSS, TIMM10, HSPB8, NDUFB3, TOB2, SGCG, SKA3, CETN2, PBX3, XRCC4, DDX43, SRGAP1, FAM43A, FNTA, SUPT4H1, TRIM58, RGL1, NDUFAF6, RPS2, RHNO1, NUSAP1, RPS5, ELOC, RRP36, STMN1, ACYP1, SNX3, MRPL47, LPGAT1, YIPF6, SESN2, BMP2K, TIMM8A, PCLAF, RCAN3, KLHL13, TMEM41A, TRAK2, ZDHHC3, CHCHD5, SUGT1, KLF2, PEX7, COX7A2L, ZNF134, CASP8, BAHD1, FBXO8, NAP1L3, THOC1, SMIM7, S100A10, RPS12, ATP5ME, NRBF2, PMAIP1, TNFAIP8, LHFPL6, CCNC, VEPH1, NSMCE2, RGS17, ENY2, RASSF2, SLC39A11, UAP1, THOC7, GPC1, BLOC1S2, FANCL, NDUFA8, OSBPL1A, BAALC, PAIP1, C14orf119, SVBP, TTC39B, BARD1, CCDC34, MND1, LRRFIP2, EPHB2, PSMC3IP, BCL9L, LZIC, CDC42BPA, RMND1, POPDC3, RPL35A, PTN, KDSR, CEP15, CNIH3, GAS2L3, PFDN1, GFER, PEPD, UBE2L6, PEX5, RMI1, RWDD1, SNCA, TRHDE, SF3B6, INMT, DMTF1, EXOSC8, DNAJB14, POLE3, ABITRAM, AGO3, C1D, UFC1, SARNP, SLC27A1, NR1D2, FAM107B, BATF3, GADD45A, RBM8A, STAMBP, SPON2, RAP2C, RNF115, ZNF23, HAUS8, ATP5MC1, MRPS33, KIF9, ALG13, EMP2, SUMO4, ZNF45, PAXX, NECAB3, MAPKAPK3, CCDC59, SELENOK, MRRF, SEPHS2, PTMA, PTGES3, KLF5, CHST14, TMEM97, FIP1L1, MPHOSPH6, PRKAR2B, CLK4, TNC, RSPRY1, RIPK2, MRPS14, POMP, OARD1, HMGB1, NUP35, MTMR11, HPCAL1, TCAIM, EIF1B, CCDC68, CNN1, EIF1, FERMT1, CCDC12, STARD3NL, SKA2, PPP1R14A, CDCA2, VTI1B, PLGRKT, RPL37, TEAD1, COA4, VPS29, IL17RA, MLYCD, B3GALNT1, RBMXL1, EFCAB11, CEP20, TMEM138, SCNM1, RANGRF, TIMM9, HYLS1, RBM24, PIK3R1, TRAPPC2, FER, HAUS3, RGS3, CTIF, CNOT6, MRPL51, SLC25A33, EXOSC6, ENG, POLR2H, TAF11, RPL18A, KDM1A, ARPC5, SYF2, CKLF, CEP63, ASNSD1, IMMP1L, FANCA, DDIT3, GSKIP, CMSS1, ZNF266, TMEM14A, CCNL1, CCNQ, PPP3CC, UQCRH, TMEM60, CTDP1, ZNF385D, TOP2A, LONP1, RTCA, USP48, GNA11, KIF18A, CBX5, RPS21, DTL, DNPH1, ERGIC3, SRXN1, ZNF564, WBP11, UBE2K, H4C3, MRPL53, DDT, PKIG, THAP10, CTPS1, ANAPC2, PLEKHF2, RPL30, MAD2L1, SEC22C, NSMCE1, S100A2, LCE2B, INF2, NUDT6, SRP9, RBFOX2, DMAC1, RFK, UTP23, GALM, RABIF, RPA3, PDCD5, ZMYM5, GINS2, PSPH, PIN1, CLK1, UBE2A, PDIA4, RAD18, MAPKAPK5, ISOC1, IMPA1, FYRD1, CENPL, NIPAL3, CREBL2, EHBP1, ADARB1, TPMT, MYL6, COX6B1, RC3H2, SH3PXD2B, GMFG, CKAP2L, MRPS18C, AP1AR, AIFM1, SNRPD3, STAM, BPGM, LETM2, SRD5A1, ERGIC1, EFNB2, HASPIN, SCHIP1, MIMS1, PRPF18, FIS1, PRICKLE4, KGD4, C15orf40, HGS, ZNF830, KATNA1, SLC36A4, SNRNP27, LMAN2, CLDN1, ZPR1, SEC14L1, JAM2, PAPOLA, MTHFD2L, TMEM109, SPC25, CRYAB, NUCKS1, SPG7, IGF2BP3, RPL11, RTTN, CLPTM1, CEBPG, TAF5L, VGLL3, SAP18, TAF9, WNT16, VAMP4, MCTS1, RPL39L, GATB, PLIN3, COX6C, ATP6AP1, SPAG16, ARL6IP6, RNF5, EIF3J, PKNOX1, MSI2, AKAP7, FAM216A, CCDC50, UBE2D3, CARM1, MED8, ING2, MPC2, USP1, CBX3, C19orf12, ODF2L, LAMTOR5, TBL2, POLR2K, ZNF706, LAMTOR3, CGGBP1, ERF, DGKI, EEF1E1, UBALD2, PHF19, NFYB, TUFT1, ZNF185, N4BP2L2, FGFR1OP2, RSRC1, CPNE1, SMC5, GLO1, GMNN, TWIST1, BEX2, VAMP5, NOL7, STK17B, TCEAL4, KCNS3, PRTFDC1, TXNDC12, BNIP2, DTNA, SLC38A1, NPTX1, TSPAN5, NDUFA1, RPL22, TM6SF1, TMEM33, ZNF655, RFC5, LRRC41, UBE2NL, YAE1, LIN7A, HCCS, UIMC1, GON7, DTD2, GOLT1B, MCCC2, COPS8, ING3, INO80C, NDUFA6, CCDC91, HINT1, CMC2, TNFRSF10A, DR1, PCBD2, SERPINF1, ERRFI1, ARL5A, DCK, ZC3H15, CNOT11, EIF1AX, NDRG3, ETV1, MIS12, ARL4D, BTBD10, RNASEH2C, MRPS10, KIAA1586, MRPL18, UBE2Q2, SRP19, RRP15, CENPU, UBE2D2, SACK1D, RAP1A, RAD51AP1, RPS3, RWDD3, RAB32, RPL37A, CCDC43, DNAJC8, CSTB, RUBCNL, CENPW, FZD2, RNF7, TYW3, AP1S2, BCAS4, ZNF665, RIT1, TNFRSF10B, ARMCX5, TAOK2, PLAC9, SMIM19, ATL1, MREG, DLC1, IL15, POLR2D, DPM1, MED21, HAUS1, HDHD2, PLK4, DYNLT1, MRPL42, FIGNL1, BCCIP, TIA1, CDCA5, MAPK9, CIAO2B, GJC1, TXNIP, FCF1, TBPL1, ATP5MJ, ZNF410, BUD31, TMEM106B, ASCC1, LRP11, ZNF85, SF3B4, ACTG2, CDH4, PIGC, ANKMY2, COX20, RGS20, RAB28, COX7C
Column: pone.0003220.s004.xls-Sheet1-Unnamed_2
Caption: recruitment, and in contractile gels there were 488 genes that differed (See Tables S1, **S2**)  (0.45 MB XLS)  Click here for additional data file

Genes (22): CADM1, NOG, ENPP1, JAM2, PTN, SAMD4A, SLC6A15, ADAMTS5, TIMP4, ACTG2, ANO3, ERRFI1, MCAM, WNT16, SERPINI1, ADAMTS6, PDGFRL, ARSJ, GPC6, CNN1, ACP3, MAMLD1
Column: pone.0003220.s006.xls-Sheet1-Unnamed_2
Caption: in contractile gels there were 488 genes that differed (See Tables S1, S2, S3, **S4**)  (0.05 MB XLS)  Click here for additional data file

Genes (457): ADGRL2, ULBP2, CRY1, ALG3, GOLM1, PCCB, FAM131A, GABBR2, CHST14, COPS3, DDIT4L, MLEC, TRIP4, VSTM4, RUBCNL, ZNF260, SLC52A2, IGF2R, FAM171A1, EI24, UQCRC1, ATPAF1, FARS2, SLC9A7, PCDHGA5, SLC2A8, CTPS1, MGAT1, MTIF2, PDLIM5, P3H3, NLRX1, PTTG1IP, ATP6V1A, AGPAT3, CYB561D2, PCDHGA8, GATA2, PAQR4, NFU1, EIF2B3, PHKA1, DTL, NUP88, COL6A2, GLCE, SPIN1, S100PBP, PCDHGB6, WNT16, EDEM2, CACUL1, PLXNA2, EXOSC8, FZD1, ZDHHC24, CILK1, HACD2, SPOCD1, PPM1B, TRAPPC4, AUP1, CHST12, EPHB2, HOXC6, ST3GAL1, SAMD4A, PCDHGA6, NCLN, PCDHGB2, COMT, THG1L, FUT8, RBBP7, PCSK7, GALNT2, PRDX4, GART, LAMA2, PPM1D, FJX1, SLCO3A1, RCN1, GFOD2, PLPP4, GSPT2, ARHGEF17, PCDHGA10, LPCAT1, SNCA, RPS6KB1, COG2, P3H4, ME1, IL17RA, ARPC5L, TBC1D5, SLC39A7, WDFY2, SNX7, ADGRA3, ATF6, SCN9A, COL13A1, UAP1, SLC39A3, NEK3, COLGALT1, PRKDC, FAM53C, ABCC1, UXS1, ATG9A, SLC29A3, IL11RA, PSMC3IP, TCFL5, RAP1GDS1, LTBR, UBTD1, CCBE1, RPF1, LOXL1, RELT, MTDH, TBC1D14, AIFM1, DNAJB2, TNFRSF10D, SELENBP1, PCDHGC5, EIF2AK3, BAG1, ZBTB44, SLC27A1, SPATC1L, CLNS1A, GBP2, TMED3, RALBP1, SAAL1, TADA1, CD248, NIT2, PISD, PEX7, ALDH1B1, LNPK, TRRAP, PLOD1, C2CD2L, TNFRSF10B, MPP1, FKTN, CNNM3, SLC27A4, EXOSC6, TMEM245, EIF5A, ATP1A1, CIART, CLPTM1, DDR1, CLP1, ATL1, DNAJB6, VANGL1, PCDHGA2, ZC3H7B, TSPAN14, CCNA1, IGBP1, PSG5, APH1A, TTC17, IGFBP6, RRM1, RPN1, EFNA4, CERT1, BRD3, TOP3B, PCDHGA11, NAAA, AKAP1, REPS1, PSMD6, FAM20C, SDCCAG8, HYOU1, ADAM17, NF2, CERCAM, RRBP1, EXOSC10, TMEM51, MACO1, TTYH3, SMAP2, PCDHGA12, SERPINH1, CASP4, SLC35B4, PCDHGB4, PIK3R1, PCDHGB1, ASB1, RFNG, ARID3A, PEX3, FIP1L1, COPS7B, ANKHD1, PPA2, DBNDD2, GBF1, TRIM58, CCL26, METTL22, SELENON, THBS2, CENPQ, PCDHGA9, CXorf38, ATF5, ABHD14A, SDF4, FKBP11, KRT7, POFUT2, CALHM2, PCDHGA1, ZRANB2, BCAP31, EIF3L, SBSN, SPTBN1, AKT1, SLC61A1, ZHX1, ZNF207, CHST10, SAC3D1, ORMDL3, CHMP4A, NUP160, TSKU, EDEM3, ERAL1, SLC39A10, MPPE1, SCYL3, NACC2, ADGRG6, SPON2, ILF2, GCNT1, WHRN, LTA4H, PRKX, ZNF263, DNAJB4, ASH2L, MBOAT7, IL10RB, PSMA2, CAP2, LRRC8A, ALKBH5, TMEM41A, LETM1, TMEM184B, PCDHGA4, POLR3C, PCDHGB5, TXNIP, ETFDH, SERPING1, APMAP, ERGIC1, TAPBP, FBXO17, KCNK2, AFG3L2, HNRNPLL, PGBD1, ALDH4A1, IFT52, GPALPP1, SARNP, GALNT15, SLC35E1, CCT4, FXYD5, WDR12, PEX26, GOT1, SIRPA, RNF24, ATP2C1, CHEK1, MGAT2, DNMT3B, FAM234A, NFIC, ACP6, TUBE1, DHTKD1, NBL1, CD82, NOB1, RUNX3, RBMXL1, SLC39A11, PCDHGA3, SERPINB7, CHST2, PLOD2, TNFRSF1A, PCDHGB7, SCAMP2, P3H1, HSF2, ACADVL, STT3A, QSOX1, ALDH18A1, LRRC1, FANCL, WASF2, AGPAT1, SPG7, NUP42, PPARG, TICAM2, NDP, KIF13A, ADORA2B, TNFRSF6B, SLC35C1, CANT1, EREG, ADCY6, FIG4, VOPP1, CLPTM1L, NFE2L1, STX18, PTPRF, GNA11, KLHL13, LRP10, WDR37, PCDHGA7, PXK, MYADM, EGLN2, TEX264, TMEM200A, CCDC80, GPC1, DST, BRD4, SOX9, MEF2A, PSMC2, CHST7, PIGM, ASNS, KHDRBS1, HRH1, SCAP, ENO3, FKRP, TGFB3, CADPS2, MRPL39, RNF26, TXNDC15, CDH4, FZD2, ADAMTSL4, CDC23, KIFBP, GBP1, SLC6A15, C12orf43, NPDC1, SLC35A2, HACL1, XKR8, STARD3, TRHDE, CFAP300, IGFBP4, ZFYVE27, LYSMD3, SPEN, KCTD2, OSR2, BCKDK, TSC1, SURF4, FERMT2, PRXL2A, BFAR, CTSB, LOXL2, SCLY, LRP1, P4HB, ZNF385D, NAP1L3, CASP1, SLC6A8, AMFR, TNFSF13B, PHF20L1, VAMP2, ZDHHC8, TMEM109, HDAC1, UBALD1, VRK1, SRR, AREL1, POMGNT2, STAMBP, XXYLT1, PCDHGC3, KRT18, PLRG1, PCDHGC4, ADARB1, DOLK, GNPTAB, SUMF1, ABHD16A, COPS4, ERGIC2, SLC35B2, LAP3, CDH11, TBCE, PCDHGB3, DDX47, KIAA0319L, PIEZO1, ARMCX5, KTN1, RUSF1, PSMD5, SNIP1, SUCO, CCT2, RMDN3, DYNC1I1
Column: pone.0003220.s003.xls-Sheet1-Unnamed_2
Caption: different ribosome recruitment, and in contractile gels there were 488 genes that differed (See **Tables S1**)  (0.21 MB XLS)  Click here for additional data file

Genes (37): MAMLD1, PTPN13, SUSD1, SLC6A15, GBP1, CPEB4, GAL, GPC6, TIMP4, PRXL2A, LRP11, SAMD4A, THBD, GHR, WLS, ANO3, RYBP, CADM1, HLA-DMA, GSTM5, GBP2, JAM2, ETNK1, GALNT6, SCN4B, ADAMTS5, EPHA4, SERPINI1, NAPRT, ITPR1, ACP3, TOB2, MCAM, PHKA1, ZNF385D, WNT16, COL11A1
Column: pone.0003220.s005.xls-Sheet1-Unnamed_2
Caption: and in contractile gels there were 488 genes that differed (See Tables S1, S2, **S3**)  (0.05 MB XLS)  Click here for additional data file

Paper: PMC2528966
